Source: Rummagene, which extracts columns of genes from supplementary tables. Genes are given as human symbols even where the study used another organism, and not in the table's order.

Genes (7): ADAMTS5, COL2A1, COMP, CS, IL6, MMP13, SOX9
Column: fbioe-10-862254.nxml--Markers
Caption: Some markers were quantified as mRNAs and others as proteins released in culture supernatants. **Table 1**  Cartilage markers analysed for their gene expression or as soluble factors released in culture supernatants. The main function of each marker in cartilage turnover is reportedCOL2A1SOX9AggrecanIL-4RαC3 CFBIL-6IL-8MMP13ADAMTS5COMPCSPIICPCoL-2CAV

Paper: PMC9240619
